Paper: PMC9249627
Source: Rummagene, which extracts columns of genes from supplementary tables. Genes are given as human symbols even where the study used another organism, and not in the table's order.

Column: 41379_2022_1012_MOESM2_ESM.xlsx-Supp_table_1-Supplementary_table_3
Caption: sample of each patient and were kept in downstream analyses based on read depth (≥**1**)  Supplementary table 1-3
Genes (585): CCND1, GREM1, FANCC, IL2RG, BLM, RUNX1, SLC22A2, RAD21, KMT2C, BAX, TSC1, RHEB, PIK3CB, SLCO1B1, KIAA1217, FLT4, ERBB3, GSTP1, CTNNA1, MIER3, CHD7, MAP3K4, BORCS8-MEF2B, GRIN2A, MGAM, TSC2, ATR, ARID2, FN1, MRPS18C, CDK4, MSH3, SHOC2, RHBDF2, ALK, JAK1, UQCC5, SMC3, KNSTRN, CDKN2C, KREMEN1, CHD4, PRKN, MAX, GNAI3, FANCI, STAG2, BAZ2B, DDB2, SMC6, AR, HSD3B1, ERCC3, KIF5B, CIT, PIK3R1, TPMT, KDM5A, FAT1, STK11, FGF6, MLH1, PPARG, SLIT2, MFSD2B, FOXP1, BRAF, PMS2, PTPN12, PAK3, SMAD2, IL6ST, CHD2, FGFR1, WEE1, VCL, RAD54L, FMNL3, WDCP, POLE, KAT6A, NCOA2, MAGI3, NF2, ERCC5, FBXO11, PIK3CA, SLC31A1, AXIN1, ATRX, CDK12, DMRT1, ZNF226, CCDC178, IGF1R, LAMA5, NRCAM, MAP7, SMARCB1, EPHA7, RET, TGFBR2, PAX5, TBX3, ERBB2, BUB1B-PAK6, HSP90AA1, BRIP1, INPP4B, FGF14, CDKN2A, KDM6A, PHOX2B, FSTL5, BCR, AURKA, EXT2, SETD2, PTPN11, ECT2L, PRDM1, PMS1, MEF2B, NELL2, MPL, PBRM1, RAC2, USP16, PRKCI, UGT1A8, MYCN, ARFRP1, ZNF276, PAX7, CREBBP, POLR1G, PTCH1, DICER1, DCAKD, SYNE3, LZTR1, CRLF2, SPEG, PRPF40B, CYLD, POLG, HYKK, ITCH, TPM3, RB1, MED12, CHIC2, KAZN, FANCG, EPCAM, ABL2, ACVR1B, APC, MYO1B, SNCAIP, SMARCA4, GNAI2, CYP2D6, BMPR1A, NR5A2, IRF4, CSNK2A1, CYP19A1, FANCD2OS, CYP2D7, KEAP1, TSHR, EPHA5, FLT3, CBLB, ERCC2, NTRK3, ARAF, MAGOH, CASP8, RUNX1T1, CDK6, CBFB, CEP57, PIK3CD, H3C2, FUBP1, JAK2, ABRAXAS1, CEBPA, FAS, STAT3, PIK3CG, NT5C2, RICTOR, BARD1, BRD4, MTAP, MITF, NRAS, KDM4B, VHL, RXRG, FANCA, MRE11, IL7R, KIAA1549, NTRK1, FBXW7, EXT1, CTNNB1, YES1, QKI, OTOP1, NFKBIA, NSD1, AURKB, GPC3, RPTOR, CDA, IRAK4, MYO18A, DDX11, PTPRD, ERCC4, S1PR2, TOP2A, XXYLT1, CUL3, NCOR1, IL6, MAGI2, ZBED4, AMER1, PPP2R1A, MAP4K3, ERCC1, CDK8, RECQL4, IRF2, AMPH, ELMO1, MTOR, GRM8, ATM, LRRC41, TP53BP1, KEL, VAMP8, SPOP, PDCD1LG2, TAF1, TRAF5, ESRP1, RAF1, MC1R, LRRK2, GABRA6, TNFAIP3, RPS6KB1, LIN7A, ASXL1, GALNT17, CCNE1, BAP1, SYK, RHOA, KLHL6, FZD3, CASR, CDKN1C, ZIC3, RAD51C, AKAP9, SLC7A8, RTEL1, BACH1, ATG5, MSH2, ZRSR2, ARID1A, KIF1B, PPM1L, XPA, ZBTB2, SETBP1, GSK3B, FANCB, KRAS, IDH1, MUTYH, NIPA2, POLD1, GID4, SMAD4, FOXA1, SSTR1, SF3A1, FLCN, MSH6, MDM2, NHS, PRKDC, BCL9, DSE, RAD51D, PCGF2, GEN1, ABCB1, KIT, HSPH1, G6PD, CARD11, CHRNA3, FH, FAT3, NOTCH1, PDGFRB, GXYLT1, CBL, AXL, FGF5, GATA6, H3-3A, TP53, CDC27, PSMB1, SPEN, LTK, EMSY, IDH2, THSD7B, NOTCH2, TYK2, SDHA, FANCE, PPP2R3B, FGF3, FANCD2, CSF1R, PSMB2, NAA25, CSMD3, ERRFI1, IL2RB, DIS3L2, SAMD9L, BIVM-ERCC5, CCND3, AKT1, DCC, EZH2, EED, ABL1, TOE1, TENT5C, LAMA2, CYP2A7, NRG1, NFE2L2, ATP6V0D2, YAP1, PADI6, BIRC2, TERT, SMC1A, CCN6, MAP2K4, MET, GNA11, FGFR3, WNK2, NOTCH3, TPM4, CHEK1, PDGFRA, CTCF, STAT4, ZBTB38, FAM20A, C11orf65, EPHB1, SEC16A, RBM10, DAXX, MAPK3, SOX10, MAS1L, GOPC, KDM5C, PTEN, IL2RA, SF3B1, RANBP2, NF1, RARB, IKZF4, TP63, MX2, MCL1, WRN, EPHA2, CDH1, SLC34A2, CD79A, NBN, WT1, KMT2A, ARID1B, ERBB4, RARA, FBXO32, RXRA, PRKAR1A, BRCA1, FGF4, CHEK2, TACC1, GATA3, NPM1, TRRAP, FGF23, BRCA2, POT1, LRP1B, EZR, CISD3, RAD51, ZMYM3, RECQL5, DNMT3A, SMAD3, DDR1, TFG, CYP2C9, AKT2, GNAQ, RAC1, HRAS, TOP1, FANCL, MAP3K1, U2AF2, NUP93, MST1R, DCBLD1, MAP2K1, TCERG1, BCL6, FGFR4, EEFSEC, ERG, DMD, SF1, CIC, ROS1, IKZF1, DHFR, DCUN1D1, FANCM, PSMD2, DOT1L, TACC3, RNF43, CYP2B6, MAP2K2, TIMP3, SDHAF2, DDX3X, SMARCE1, PALB2, SDCCAG8, GAS6, ACVRL1, PRKG1, KDR, PSMB5, TRIO, MAPK1, HGF, SLC22A3, SDHB, ZNF2, PIK3R2, SCN11A, ZFHX3, CYP2C19, MUC16, CD274, XPC, SPRED1, GATA4, RAD50, CYP2A6, SUZ12, EPAS1, SMO, MLLT3, NEK2, NTRK2, TET2, DDR2, CDC73, DPYD, FGFR2, ESR1, PIK3C2B, KMT2D, EML4, SRC, BCOR, SLC14A1, IRS2, CCDC6, PLCG2, UBR3, ZNF217, KITLG, PDZRN3, SLC22A1, RIT1, SUFU, CUBN, CHD1, TMEM127, RFX6, BTK, PREX2, APOM, EXOC2, GLI1, TCF7L2, ESR2, BCL2, ZNF595, TMPRSS2, APEX1, EPHA3, PPP2R2A, AXIN2, EP300, LMO1, IKBKE, HECTD4, PSCA, MED13, PHF6, GNA13, PAX3, RARG, U2AF1, BUB1B, HNF1A, MDM4, LCK, ADGRB3, SLC9A9, ETV6, TBX20, ABCC2, EGFR, LYN, BCL2L11, IGF2R, AKT3, WWP1, SDHD, FGF9, JAK3, SOS1, PDK1, BCORL1, INHBA, SPTA1, FLT1, XPO1, GPR78, PSMD1, SLX4, ATP4A, USP25, ATP11B, IGSF10, SDHC, RAD51B

Column: 41379_2022_1012_MOESM2_ESM.xlsx-Supp_table_2-Supplementary_table_1
Caption: sample of each patient and were kept in downstream analyses based on read depth (≥**1**)  Supplementary table 1-3
Genes (13): BCL11B, APC, CARS1, CDH11, BMPR1A, BLM, ATM, BRCA1, BRCA2, CDK6, ARHGEF12, CBFA2T3, CDH1

Column: 41379_2022_1012_MOESM2_ESM.xlsx-Supp_table_2-Unnamed_1
Caption: sample of each patient and were kept in downstream analyses based on read depth (≥**1**)  Supplementary table 1-3
Genes (13): FLT3, CHEK2, FBXW7, FH, FOXP1, CREBBP, EXT2, CDKN2C, CEBPA, CREB1, DDX5, CYLD, EXT1

Column: 41379_2022_1012_MOESM2_ESM.xlsx-Supp_table_2-Unnamed_2
Caption: sample of each patient and were kept in downstream analyses based on read depth (≥**1**)  Supplementary table 1-3
Genes (13): MDM4, IDH1, NPM1, IL2, JAK2, NOTCH1, NF1, MLH1, MAP2K4, MEN1, NF2, MSH2, GPC3

Column: 41379_2022_1012_MOESM2_ESM.xlsx-Supp_table_2-Unnamed_3
Caption: sample of each patient and were kept in downstream analyses based on read depth (≥**1**)  Supplementary table 1-3
Genes (13): PML, NR4A3, STK11, SMARCA4, NUP98, SMARCB1, RUNX1, SDHB, PTEN, SDHD, RB1, PALB2, SOCS1

Column: 41379_2022_1012_MOESM2_ESM.xlsx-Supp_table_2-Unnamed_4
Caption: sample of each patient and were kept in downstream analyses based on read depth (≥**1**)  Supplementary table 1-3
Genes (11): SYK, TP53, TSC2, SUFU, SUZ12, WRN, WT1, VHL, TCF3, TSC1, TNFAIP3
